Paper: PMC12802265
Gene lists read by software from the paper's tables and supplementary files (Rummagene). Names were converted to human gene symbols, whatever the organism studied; row order is not kept.

Column: mbio.02755-25.nxml-TABLE_1-Gene
Genes (7): INPPL1, EEF2K, VAV1, SPECC1, NFX1, KLF12, RAP1B
